Paper: PMC11955268
Gene lists read by software from the paper's tables and supplementary files (Rummagene). Names were converted to human gene symbols, whatever the organism studied; row order is not kept.

Column: mmc2.csv--gene
Genes (875): MAP2K2, HTR2B, LPAR2, DRD1, NR1I2, TPH1, CFHR3, SPPL2A, ALB, MC2R, CACNB4, EFNB1, HMGCR, MCM2, SREBF2, F2RL2, PNOC, SHC4, MMRN1, CA5B, SCN3A, GNB2, F8A1, GP9, CPA2, GPD1L, SULT1A3, PSTPIP1, AHR, APOH, TRAK2, SELP, FKBP1A, SLC4A1, ADIPOQ, MMP9, EPHA7, ZMIZ1, KCNJ2, CHRNB2, BANK1, GALC, HSD17B7, GP1BB, HMMR, TMEM97, FGL1, CCDC51, GABRB1, LBR, LIMK1, IRAK1, ATP1A4, KCNE2, GABRQ, SLCO1B3, APOE, SQLE, CHRNA9, PCBD2, GNAZ, LSS, GABRE, ANK3, ADRA2A, NR1H3, PTGS2, CACNA1E, MCFD2, GRIK2, DGAT2, FFAR1, DLG1, PPIL4, CYP27A1, GAB1, AKR1C3, PYY, HGFAC, CHUK, FCRLA, IKBIP, BCHE, FGFR2, AVPR1A, PYGO2, AXL, CA1, CHRM5, PHKG2, SCN10A, GDF11, MMP11, RXRG, SHBG, ASPM, CASQ1, VIP, ZBTB7A, PF4V1, SERPINA1, S1PR5, HP, EFNA4, KCNJ1, F7, ADRB3, ATP13A3, SERPINC1, SLC25A6, PROK2, ADORA2A, GNA11, UTRN, GGH, GNG3, MOGAT2, BDKRB1, HTR4, ANGPT1, FLOT1, KCNIP2, MAPK9, SLCO1B1, PCBD1, LDB3, PCLAF, PRAM1, SERPINF2, SCNN1G, TSHB, LYN, PRKN, ABCC9, LPAR4, GCGR, C3, MSMO1, WNK1, DLGAP5, ST14, HPN, NPPA, ACSL3, KLHL24, AGBL3, SPINK5, OXSR1, FKBP1B, HTR2C, CLCN7, HMGCS1, NEU1, MAP3K1, PRL, HNF4A, RGS3, ALOX5AP, TOP2A, GPT2, CHRM3, EPHA2, PLAU, GNG8, HSD3B1, VWF, ALOX5, GABBR2, KCNQ1, CYP2A13, SLC11A2, KIT, PTGS1, FAM120C, GRM2, SCN1A, GHSR, MRAP, EPHA10, CHRNA7, BMX, NEU3, SERPIND1, GSTM4, SSH1, HPX, STK39, CACNB3, MAP4K2, FSHB, CACNA1F, EPHA5, NCOA2, OLR1, FDPS, CA9, DRD5, CACNB1, EPHX1, MOGAT3, SH3RF1, N4BP1, PLIN5, FSHR, RAPSN, KCNH2, NETO2, UCP1, CLEC1B, PGA4, TSHR, CFHR4, HMOX2, AVPR1B, GABRB2, MCM3, CA12, RORC, RASA1, TPH2, HAP1, GLB1, GSTA4, PTGIR, KLK4, CLCN2, KCNQ5, ATP2A1, FGFR1, TTR, CACNA2D1, MAOA, KCNAB2, SERPINB2, GLP1R, KLK5, GTF2I, CDC6, BCL9L, C4BPB, CACNA1H, PNPLA3, OXTR, CAMK2B, ATP2B4, AR, ATP1B3, CA3, MT-ATP6, APOC3, PRRG2, CYP27B1, GNA12, GABRG2, PRRG1, HGD, INSR, GSTA1, KCNS3, PDGFRB, NEU4, NR3C1, CACNB2, GNB4, PTGDS, HTR1B, CH25H, LMAN2, TIFA, AKAP9, GSTO2, RELL1, DRD2, THBD, GP1BA, ACE, SLC34A1, TFR2, PLA2G4A, SNX14, SCNN1D, UGT1A9, AQP2, AKR1D1, JAK2, SCN4B, RGS18, CMIP, AHCYL1, CA4, UGT1A3, STX1A, DBH, INSRR, HSD17B2, GABRA3, FURIN, GIPR, VKORC1L1, CACNA1D, CP, CTSB, KLHL3, KCNE5, ONECUT1, ACSL1, TLR3, LRRC14, KLF11, GP5, CHD7, RGS16, HCN2, PMEPA1, PLPP5, SLC4A4, PROC, PLGRKT, KCNA4, RBM20, EPHA8, DHDH, ABL2, CKS1B, PIP5K1A, RBMS2, TACR1, MGST1, PIP4K2C, CFH, RUNX1T1, PLAGL2, GABRA1, SPINT1, F8, GLA, NSL1, ATP1B2, HTR6, CYP24A1, ALDH5A1, GNRH2, CACNG4, GGCX, CYP51A1, FGF4, LMAN1L, NOLC1, SNTA1, ADRB2, MAP2K1, CHRNB4, HTR1A, INSIG2, PLAT, HHEX, CPT1A, LPAR1, NPY2R, CALY, NFKB2, GALNS, SHC2, NAV1, RAD54L2, NTRK1, TEK, RGS1, JUN, MACROD2, GABRG1, COMT, SCN3B, LMAN1, CFHR2, PLG, CPB2, RSPO4, GJA1, HSD17B3, EBP, CASQ2, MGST2, LTF, ADRA1D, PGA3, TFPI, HABP2, PDGFRA, SCN2B, FGFR3, ADRA2C, NR3C2, THRSP, SLC5A2, CACNG1, SCLT1, CRABP2, EPHA4, SLC6A2, KCNA6, MAPK14, IKBKB, GPRC5A, ACHE, CEACAM8, FLG, ACSL5, TBXAS1, SULT2B1, GNRHR, ACSL4, MGLL, OPRM1, FGF1, TPMT, SHCBP1, C4B, FKBP5, AKR1C2, SULT1A4, CYP4F2, RPS6KA6, PDGFC, FGFR4, FAM167A, PTGES2, NR5A1, TFPI2, IKBKG, OPRD1, GSTA5, GSTO1, PDCL, B3GALT6, GSTA3, SERPINA5, RGS13, HEPH, ADPRS, WNK4, LIPF, GSTT2B, GNG11, CSK, DBF4B, AASDH, KIF20A, GPX3, PSKH1, PNPLA2, SERPINI1, ADAMTS13, VEGFD, TAOK3, FLT4, EPHA1, CARS1, CHRM2, SLC6A4, STAC3, FXYD2, XYLT1, GSTM5, LDLR, CELA2A, FOS, F2R, CLEC4C, GSTM1, KLK8, NSDHL, HSD3B2, SNX13, MMP28, CYP17A1, TM4SF19, PDYN, CRP, GABRB3, MCM4, CACNA2D2, SLC34A3, CHRM1, PTGER3, SLC30A8, CELF6, TRPM4, MVD, CHRND, CUBN, GNRH1, C5, GPT, KCNA3, MAPK8, BIRC2, SNTB2, APCS, SCNN1B, BPI, FARSA, CACNG6, PLCB3, RGS19, ANGPT4, SSH3, GABRD, PEX5L, MAOB, TBX19, SOAT1, P2RX4, CPN1, S1PR3, GSTM2, MGP, EFNA2, FAXDC2, JPH1, ACVRL1, CRBN, CA13, BCR, SERPINE1, RET, UGT8, SCNN1A, FGB, CYP19A1, GSTA2, CTSS, NEK7, KCNE3, TNF, MCM5, NPY, F12, ATP2B3, KLF5, POFUT1, WNK3, EPHA6, MET, NSMF, PTGER2, MST1, CYP2C19, ITIH1, SLC4A2, COL26A1, ADGRG2, NPPB, LHCGR, TYRO3, F3, FGG, ZBTB16, IL18, GSTP1, CHRNA10, PACS1, NSF, HRH1, ATP2C1, CACNA1C, KCND2, DHCR7, F10, FKBP10, KSR2, KCNAB1, GNAQ, CELA3B, CACNA1S, NCOR2, ORM2, ANK2, TBXA2R, RARG, IGLL5, AQP1, GNA13, ADM, SLC7A5, CHRNA6, LPIN2, PDZK1IP1, F11, GNG10, TF, FXYD1, HTR1E, KCNMA1, RXRA, RYR1, EPHB3, CACNA2D3, POMC, ATP12A, PROS1, EPHA3, PRKAG3, NCOA1, LMAN2L, ATP6V1B1, ANOS1, SRD5A2, FGR, AHSP, HJURP, PMVK, IDI1, GNG12, ATP7B, MCM10, GABARAP, NR0B2, HCN1, KCNAB3, HSD11B1, ADRA2B, CACNG3, OARD1, SCUBE3, CA8, ATP4A, GPR156, SREBF1, CRK, ACAT2, KCNJ11, KCNJ4, ABCC5, DRD3, TNNC1, TIE1, CFHR5, RORA, LRP10, MYBPC3, MPV17, CDKAL1, ARMCX3, CD46, TGFBR2, GNAS, IL1B, UGT2A3, LIPA, FGF23, HMGCS2, VKORC1, ASPH, SPINT2, CACNG2, HTR2A, VTN, EFNA1, AKR1C1, SERPINF1, SSH2, CA14, PYGO1, SPINK9, EFNA3, KDR, CACNG7, EDNRA, KCND3, FKBP6, CACNA1I, TM7SF2, GJA5, CPA4, KISS1R, GNG7, ABL1, SRD5A1, NOMO3, HSD11B2, TH, POGLUT1, CHRNB3, REN, DHCR24, GTF2IRD1, GNB3, AGTR2, DGAT1, DGKE, FLT3, SERPINA6, ADORA1, DUSP1, SLC19A1, SLC12A3, CYP11B2, ADRA1A, SIGMAR1, BDNF, HMGA1, ADRA1B, KCNJ12, SHC3, ATP13A2, VIPR2, SERPINB6, PRSS8, MYLK, PPARA, SLC12A2, SLC26A9, GRIN2C, BDKRB2, TRAF2, GAS6, EPHB4, SCRT1, ADCYAP1, SLC12A4, HRG, CACNA1B, FASN, A2M, NHLRC1, CMA1, KCNJ18, SCN8A, GNAO1, RIN1, TRPV1, IRF2BPL, F5, GABBR1, NEU2, KCNQ3, MACROD1, NOS1, DDC, F2, CLCNKA, RGS2, F13A1, AKR1B1, KISS1, ATP5F1B, CASP14, CEBPB, FPGS, KCNJ5, ANKK1, CTSA, PLPP4, SLC16A4, NLK, BLK, CHRNA5, EFNA5, RRM2, SC5D, AKR1C4, SOS2, MYO19, ABCB1, MAP2K5, GNB5, CFTR, MOGAT1, COL25A1, CENPF, ADCY9, SLC12A5, MLYCD, ROS1, SCN1B, CTSL, COL23A1, CHRNA3, TXK, SLC6A3, GABRA4, EPHB1, F2RL3, RARA, ARHGEF12, PROCR, SERPINE2, ERVFRD-1, USP26, PHEX, ARHGEF6, SULT1E1, DRD4, HCN3, GC, MAGEA11, KCNQ2, DHFR, CA6, PROZ, TXNDC12, RYR2, CHRNA4, GALR1, SLC27A4, KCNQ4, NTRK2, SCN9A, ANGPTL2, CCKAR, RAPGEF4, SNTB1, TMPRSS11E, MPO, UGT1A10, CLDN16, KCNA5, MAS1L, CALU, ADRB1, MERTK, ERG28, NEDD4L, CAV3, ARSA, GPR119, WNK2, HCN4, MRPS7, NCOR1, CA2, UGT2B11, ITGAL, GRM5, SYNGR3, GABRA6, XXYLT1, UGT2B15, PNMT, UGT2B7, CHRNA1, SLC16A3, NRN1, GCG, ELANE, F13B, OXT, MUSK, EPHB6, NFASC, SCN4A, LPAR6, STS, FLT1, MID1IP1, F9, PGR, TPI1, NOS2, BIRC5, SLC40A1, ITIH2, PHKG1, CD5L, JPH2, SERPINA10, GIP, MCM6, KCNE4, MOS, LPIN1, ERBB3, FLOT2, CHRNB1

Column: mmc3.csv--gene
Genes (437): SCN3A, SERPINB6, FGFR3, AHR, SDC3, KLK13, F13B, RARG, HCN1, MSRA, CACNA1F, SERPING1, UBE2U, APOH, DRD2, RAB26, MUSK, NCOA6, LTB4R, C1QL1, MSS51, DAPK2, F5, ADORA1, RASGRP2, ABL2, KCNN1, GLRA3, NR3C1, SOD2, F9, CYP2C9, CHRM2, TIE1, CHRNG, PROZ, AKR1C3, ATIC, F2, ARAF, VEPH1, HCN3, SLC6A4, F2RL2, F3, STK36, CACNA1C, POR, PMPCA, CSK, SCN4B, DLG4, ADRA2A, PPP1R15B, ACR, RASGEF1C, PLCE1, CTSL, VEGFD, SSTR5, GNAI3, ADRA1B, AKR1C2, IL17A, DDR2, GET4, KDR, RXRG, FLT3, HTR2A, CACNA1S, CACNA1D, KCNA5, SNTG2, GABRA4, DRD4, MAGI3, PIAS3, CHRNB1, GNA11, TOE1, GNAZ, PROC, RGS2, CILK1, POLE, RPS6KA3, TLK1, PROS1, MET, SIRT3, ADORA2A, PIP4P1, PIP4P2, KCNJ8, SNX6, BDKRB2, RNF115, SLC6A3, HNF4A, TTC1, CYP2C19, SCN10A, ADRA1D, GRIN1, PPARG, CYP17A1, GJA1, IGFBPL1, STAT1, AMFR, ABCC2, WDR45, GABRB3, EPHA2, ALOX5, KRAS, TOP2A, CNR1, KDM1A, CSF2RB, XYLB, ITGAL, CFTR, FGFR1, ACOT9, C6, MMP8, SERPINC1, C4BPB, MCOLN3, CA4, TFPI, EPHA6, LIMK1, CHRNB4, FGF13, TMF1, OXSR1, SCLT1, GRM1, CACNB2, SCN11A, EPHA4, OR52W1, ABCC4, PHKG1, SERPINE2, MAGI2, COX5B, VEGFA, WNK4, CACNA1B, HTR1A, CHRM3, HSD11B1, PPP3CA, GGCX, SLC25A6, HBA1, KCNN3, DDC, POLG, GABRQ, BFAR, PROCR, AHCY, SCN1A, AR, FGG, SPATA17, NR1I2, CYP19A1, PEBP4, GUCY1B1, SNX5, AKR1D1, PTGS2, HCN2, PRKCG, F7, BECN1, PPP1R9B, HLA-G, SERPIND1, F11, GABRD, STX1A, SLC6A1, TRPC1, HBB, SCN3B, AKR1B15, RARA, MMP2, FGF11, DNMT3B, PRSS1, GRIA1, SCN4A, ARC, GRIN2C, BRAF, KCNJ11, RCAN1, SCN2A, ADRA1A, ENO3, DHFR, F10, PGR, COPS5, KCNH5, CACNA2D1, MPO, POU4F1, SCN1B, CAT, JAK2, ERBB3, MAP3K20, GNAI2, CA9, NEDD4, GLA, CACNB1, KCNH1, DNMT3A, GAD2, PTAFR, FPGS, CBL, TRPV1, CA5A, F13A1, PITRM1, AVPR1A, FFAR4, PDGFRB, THBD, IRAK1, ABCA7, TYK2, RET, PMP2, ARL10, GP1BA, CRYBB1, SPRY4, AKR1C1, GNAQ, ZNHIT3, NFKB2, PRKCE, SERPINI1, HTR1F, ERBB4, NOS2, TEK, STK39, SNX2, ADRB2, ZDHHC3, PTGS1, NRAS, F2RL3, TNNI3K, UCHL1, MAPK8IP3, KCNQ1, LRP1, CATSPER2, VDR, CAV1, ALDH5A1, GNMT, GRIA3, KCNH2, ABCC5, KCNN4, SERPINA10, ADRA2B, ABCB1, GABRB1, CA8, HTR6, NUAK1, PLCB2, VWF, FGF12, GRIN2A, KCNIP2, PHYH, SMAD5, IL5, GNAO1, KCNH7, KSR1, PRKG1, SCN5A, RYR1, IFNG, GSTP1, SRD5A1, FGF14, SLC12A1, OLR1, DPP10, IL2, SNCA, SLC6A2, HTR2B, CACNA1A, CACNB3, GABRG2, FLT1, EMC9, ZPBP2, MMP15, PGM1, CALY, KIT, KCNJ10, CNPY2, GABRA6, PROX1, CCDC174, ACVRL1, GABBR2, PF4, CSRP1, AKR1B1, RALGDS, RNF126, IL1B, SCN9A, EEF1G, NPPB, BDKRB1, CPB2, MCFD2, CHRNB2, FASN, GABRA3, CAV2, GABRE, SH3PXD2B, TRPC6, NR2C1, MAOB, FGFR2, CABP4, GABRA1, AKR1C4, LTK, AGL, GABRB2, WWOX, C11orf42, GABRG1, BCR, SCN2B, DDR1, TNNC1, BLK, HCK, F8, CRBN, SERPINE1, PLAU, EPHA8, KSR2, TNF, RRAS, F2R, OPRK1, PLA2G4A, HRAS, ABL1, MAPK10, CHRNA1, HMGCR, SCN8A, GABBR1, CHRM1, GPRC5A, ABCC9, DDRGK1, SIGMAR1, MAP2K1, PDXK, KCND3, GNG7, SOD1, DHRS7, GRIN2B, MFN2, CFHR3, CALM2, MERTK, CALM3, KCNE2, PPARGC1A, IYD, ABCC8, PDIA3, CACNB4, TYMS, CALM1, GABRA5, ABCG2, ARHGEF10L, ADRB1, SERPINA5, EPHB2, GRK2, SLC12A3, MAOA, PRKCA, SDHB, RGS12, LMAN1, RAF1, PEX5L, PRRG4, GNG3, MRAS, SAG, FRMD8, HCN4, SLC4A4, MAP2K2, CAMK2A, MAPK14, DRD5, RIT2, KCNIP1

Column: mmc8.csv--protein
Genes (34): CACNA2D2, KCNA3, CYP19A1, SCN9A, KCNH2, GABRG2, NR3C1, KCND2, SCN1A, GABRA3, CA9, SCN3A, KCNJ11, SCN4B, SCN4A, SCN2B, CACNA1F, KCNA5, GABRB3, SCN1B, ABCC9, CACNB2, SCN3B, CYP2R1, SIGMAR1, CACNA1C, CACNA1D, HCN4, KCND3, CACNA1B, HTR2B, KCNJ2, CACNA1S, ADRA2B

Column: mmc9.csv--protein
Genes (76): KCNA5, SCN3B, ABL1, PDGFRA, ROS1, SCN2B, KCNE3, PIP5K1A, CACNA1C, CYP19A1, CYP24A1, GABRA3, SCN1B, MAPK14, FGFR3, KCNJ11, CACNA1D, ABCC9, SCN4B, CACNA1F, CACNA2D1, KCNJ2, KCNE4, GABRG2, CA13, CACNB2, SIGMAR1, CA6, CA1, CACNA1S, GABBR1, CACNA1I, CA5B, FGFR4, CA2, CA12, CA14, BCR, GABRB3, EBP, CACNB3, RORC, SCN8A, KCND2, CACNA1B, KCNH2, SCN3A, ADRA1A, KCNE5, TRPV1, KCNA3, KCNJ12, HCN4, SCN4A, ADRA2B, KCNE2, KCNQ1, CA9, CACNB4, KCNQ5, SCN1A, SCN9A, KCNQ3, HTR2B, CACNA2D2, KCND3, GABBR2, FGFR2, NR3C1, CA8, CACNB1, KCNJ5, ADRA1B, ALOX5, PIP4K2C, TBXA2R
